Paper: PMC10651914 (part 1 of 3)
Gene lists read by software from the paper's tables and supplementary files (Rummagene). Names were converted to human gene symbols, whatever the organism studied; row order is not kept.

Column: 41467_2023_43181_MOESM10_ESM.xlsx-Supplementary_Table_S7_CD4_clus-gene
Caption: T-regulatory (Treg), T-follicular helper (Tfh), T-follicular regulatory (Tfr), T-helper (Th) 1, Tr1, Th2 and Th1**7**  Supplementary Dataset 7
Genes (2419): TNIP1, DDX18, ATP5IF1, DSTN, CCL20, DDX21, MYL6, RPL8, HADHB, SNRK, FIBP, IAH1, SPTBN1, SCAND1, FCRL3, CANX, RAB35, F5, PELI1, F2R, NDUFB6, UBTF, NAP1L4, RPS29, USP48, MEAF6, TXNIP, PCNT, TACC1, PPP6R2, LITAF, SERP1, TMEM248, SC5D, PSMB2, RALGDS, PRMT2, TULP4, KTN1, BORCS5, RPL18A, LTK, ATP5PF, TRAPPC2L, CD3D, WDR1, RARA, GSPT1, ZFPM1, RNF168, ATG2A, TMUB1, CYTIP, DGUOK, CD82, NEDD8, MAN1A2, DERL1, UHRF2, ARID5A, ACAP1, SOCS1, UXT, FCMR, CCDC47, MKNK2, PIN1, PLIN2, HSPA5, RALY, ZNF106, CAPZA1, ABCE1, CFL2, MYL12A, C11orf58, ZC3H12D, ZC2HC1A, MED26, ANXA6, SLCO4A1, ZNRF2, RPL21, FABP5, NR1D2, RPL27, SBNO1, SNRPB, NFU1, LIMD2, ITPRIP, CD63, RPL11, DDX24, ACOT9, FAS, MGST3, C16orf54, NXPH4, MKI67, MYO1G, PARVG, GOLGB1, CPT1A, LRRC8C, PSTPIP1, ARHGDIB, MCL1, UBE2A, CLIC1, TXN2, SERINC5, KMT2A, KLF10, RAB27A, NFATC2, SEPTIN9, ZFAND5, COMMD8, GBP5, PFDN5, PTPN11, RAP1B, KDM6B, CCDC88C, COX6B1, NT5C3A, GABARAPL2, GABARAPL1, RIPOR2, TRADD, SLA, THRAP3, NDUFA10, SLA2, MAPRE2, YWHAB, EEIG1, KLF2, TBCB, SIK3, DNAJC1, RAP1GDS1, PIGX, NDUFB9, NUDT1, CD8B, SORL1, CD96, UQCRQ, NCOR1, EIF4E2, PPP1R15A, PSMD13, IGBP1, ABI3, STK26, SSBP2, PLEKHB2, RGS1, NOP10, ZBTB2, PPP2R1A, SUCLG1, BRD4, ITPA, WEE1, PSME2, NFE2L2, TET2, TUT7, DNM2, MCUB, PTEN, VAMP5, SEPTIN7, ZNF282, RORA, ANK3, LFNG, ACADVL, RPS3, ARPC5L, ATP5F1B, EIF1AX, SLC16A1, SUN1, MYB, SASH3, UQCR10, RGCC, ZNF831, SLCO3A1, ST3GAL5, CD320, JTB, EMC7, CD7, CLTA, LPCAT1, BACH2, MEF2D, FXYD5, PNISR, CLEC2D, PSMD2, MTCH2, C21orf91, FIS1, YWHAH, ATP6V1B2, TBCA, ICA1, SLC5A3, ARL6IP5, SVBP, ACTG1, ANXA7, CTBP1, TSPYL2, NCBP3, KIF5B, GLUD1, RUVBL1, PDE4B, H4C3, S100A4, TUBB4B, TMEM50A, HSP90AA1, EIF2AK2, STOM, ACTB, TENT4B, ENSA, TXN, IMPDH2, TBC1D4, HMGB1, CENPF, RNF213, NUDT22, ELK3, PGLS, LSM3, NOG, KRTCAP2, KIF1B, UBA52, PSMA5, PPP1R12A, SOCS3, UQCRC1, JOSD2, ST13, IQGAP2, MT1X, AFTPH, CDV3, MCM5, WAC, ZC3H12A, PRF1, ID1, PPM1G, DOCK10, IL6ST, VSIR, TRPS1, BTG3, BRD1, NFKBIA, ARFGAP3, PRKX, TOP2B, BLOC1S2, SPG7, HDAC1, SLC35E3, ORAI2, PARP14, COPA, NOP58, NDUFS8, UBE2E3, LIMA1, COTL1, LRRC75A, ITGB1BP1, WASF2, SNX3, STK17B, CCDC28A, AREG, NCOA7, DNAJC3, BBC3, HSP90B1, SRA1, MBP, RASA2, ESYT2, LGALS1, SDF4, RAB33A, GIMAP4, HLA-A, BARD1, NKTR, ZNF101, FBXO7, TPR, FAAP20, TBC1D10C, TP53INP1, MYG1, RAD23B, STK24, PRNP, PABPN1, SNRNP35, TRIM22, TNFRSF4, HLA-C, VTI1B, GPKOW, CDC42SE1, DHRS7, HMGN1, CCDC186, AGO2, NDUFA6, CDK13, RMDN1, FERMT3, MOB3A, NCOA1, SEC61B, FAM43A, PYCARD, MT-CO2, FGFR1OP2, HNRNPK, RPL39, ANKRD28, SLC3A2, MIEN1, PSMA7, ENC1, CRTC3, AKAP13, BPTF, HNRNPL, HLA-DMA, EIF5, SPINT2, SET, DYNLL1, PRR5, SQOR, PTPRE, ELMO1, CCT8, COX6A1, NICOL1, UBE2K, NDUFAB1, LAPTM4A, ACP1, RIOK3, GALNT11, ATP8A1, GPSM3, SYTL3, EXOSC1, NDUFS2, PDCD1, USP7, OCIAD2, PSAP, RNMT, PHF11, GRK5, TRAT1, BTN3A2, PTRHD1, APMAP, MRPL28, SFXN1, NEK1, FYN, USP36, RAB5IF, RPLP1, DIAPH1, CCT6A, C1orf56, UTRN, CSGALNACT1, SWAP70, IVNS1ABP, PIK3R1, ATP5MK, SIT1, ANAPC11, OSBPL8, COX7B, TERF2IP, ADSS2, MCRIP1, PRDX5, NLRC5, SPAG9, ZBTB32, NR4A3, RPL23, SUB1, ANKRD10, ADAR, HIPK1, NR4A1, IL2RA, RAB18, CCDC141, GEMIN7, M6PR, TAGAP, TIFA, CORO1B, SMCO4, CHIC2, NSMCE3, TCF25, SLC25A46, MPG, CHMP4B, GRAMD1B, PTBP3, DUSP16, ATP6V0E1, GALNT2, TNFRSF25, RBPJ, CUX1, RHOF, NXT1, IGF2R, PHTF2, HOPX, COX17, SLTM, PLEKHA2, PRKCH, NEDD9, LSM8, RPS21, TADA3, SUMO1, PPIF, XRCC5, SPCS3, EFHD2, RPL27A, MXD1, GCNT4, GNA15, UQCR11, TNIP2, RTN4, PAIP2, CYFIP2, EEF1A1, MRPL52, GRPEL2, RAB1B, MT-ND4, RPL7A, CALM3, ACAA1, CELF2, FOXP1, WDFY1, PCLAF, ARIH1, POLR2J, GLIPR1, MMADHC, NDUFB4, CDKN1B, GNL1, CCR5, CD59, CASP3, HDAC7, TOP1, RPL29, APBA2, TOM1, PCID2, SMIM7, AKIRIN1, PCNX1, LSM7, DEF6, TMSB4X, LYST, CITED4, CSNK1G2, LGALS3, CD40LG, CD81, PSMA4, POU2F2, SSNA1, TOMM7, YWHAQ, AKIRIN2, ATP5PD, CREBRF, NDUFB1, BACH1, SLC25A3, RAP1A, SMIM19, SLC1A4, AAK1, GLIPR2, LAG3, GMFG, RABGAP1L, SAMD3, CMTM6, PTPN2, RPL15, GTF3C6, DNAJC15, TLE5, MAP3K1, ARID4B, FGFR1, PPIA, NEK7, MLLT3, DNAJC21, PARP4, EID1, PFN1, GYG1, CCL5, PTPN4, KGD4, COX7A2, NCK2, MXRA7, NCKAP1L, UQCRC2, RUNX3, IL32, SATB1, SS18L2, EIF2A, MZT2A, PDE4A, IL10RA, GPATCH2L, IRF7, TMED9, TIMM8B, WAS, CHCHD10, KDM5A, MXD4, SH3KBP1, USP15, PACS1, JAK1, NME4, SMCHD1, ACP5, IFT25, POLR3E, CCNDBP1, IL12RB1, ALOX5AP, CDC37, CCND2, PLK3, ZNF706, SRSF2, PRKAR1A, RINL, UBN1, COX7A2L, ARF3, BFAR, STAT5A, FAU, RABL6, HPCAL1, TNKS2, UCP2, ZBTB10, ADAM12, PKM, RPL14, UQCRFS1, RALGAPA1, RPSA, TMBIM6, MDFIC, IER2, GTF2A2, ZNF292, GATA3, HNRNPLL, RABEP1, ZFP36, COX5A, ARAP2, DCXR, IRF1, LDHA, ZAP70, RTRAF, MTPN, CNIH1, SYAP1, CDC42SE2, ANKRD12, AIF1, SRGN, TNFSF13B, APOBEC3G, NMI, PTMS, LSM14A, PDXK, PMF1, DDIT3, SOS2, MAF1, TGIF1, CRIP2, SCRN2, RNF115, FBXW5, HSP90AB1, HMGN2, ELF1, CDC14A, N4BP2L1, NDUFS5, CD38, SETD7, ACIN1, CHMP2A, CCPG1, IGF1R, PTGES3, ARF4, RPL30, MT-ND5, ARIH2, ID2, RBM38, TOB1, DOCK11, EMD, SH3BGRL, CAV1, TXNL1, PTK2B, NDUFB10, GDI2, NPM1, GIPC1, GALNT1, UBL3, PABPC1, RAC2, CARD8, DUSP2, TPM3, PRKCQ, PRDX3, PRDM8, FAM89B, MACROH2A1, TRAF3, SNRPD1, KHDRBS1, SKAP1, CD4, SRM, TSC22D2, UFL1, EHD4, HNRNPA3, GLRX, RGS2, H1-2, CCDC57, P4HB, ODF2L, CHCHD1, NDUFA3, SKI, OTULINL, HLA-DQA1, VDAC2, HDDC2, CCDC25, RSRP1, AP1M1, DR1, SPCS1, ERLEC1, DUSP6, PIK3IP1, DDX5, ACTR3, GTPBP1, JARID2, STK10, TMEM9B, NDUFA11, FKBP11, VAMP2, LGMN, ZCRB1, TIPRL, RPL24, PLP2, STAT3, EIF4A3, LSP1, PEPD, RDX, PYHIN1, EMC3, LBH, OAZ1, PDIA6, ATP13A3, ATP5PB, CCR4, CLPP, RNASEH2B, OCEL1, USP9X, DDX3Y, IL10, FAM177A1, DAPP1, RUNX2, RNF145, ZRANB2, SUPT5H, ZBTB43, CSNK1A1, POLR2K, SH3GLB1, PTMA, NHERF1, CIRSR, EDF1, NFKB1, SIRAL2, SNRNP200, RAC1, RPL38, ATP5F1C, FOXP3, STAM, CAT, POLB, GZMA, ZBP1, GZMK, TC2N, IL2RG, FCGRT, WDR83OS, USP10, SMOX, FURIN, SNF8, TSPAN5, ATP2B4, DOCK8, RFLNB, PTGER4, ST8SIA4, DNAJC7, SELENOM, FXR1, METTL23, SRRM1, DUSP4, CD44, NIN, YBX1, MED15, CCDC12, TRAPPC10, SRSF4, MED30, NDUFB7, CALCOCO1, SEC61G, NCF1, ENOSF1, ZNF791, EZH2, CSRNP1, SNX2, IFFO2, GK, HERPUD2, STX8, VAMP8, ACTN4, ECHS1, CD247, PPM1K, CAB39, CMC2, PDCL3, HAVCR2, ARHGAP15, ATP6V1F, COA1, WNK1, ALG13, TM9SF2, MPP1, AP3M2, CFL1, RASSF1, RPL10, APPL2, ANAPC15, LRCH3, BEX4, YWHAZ, PTP4A2, SMG1, IDH3G, ZBTB38, LMO4, DBI, PCBP1, CHD1, CD3E, NSG1, SRSF5, APOL6, HLA-E, MRPS6, ANP32B, SRP14, DCP2, RSF1, STK16, RILPL2, LUZP1, CCNG2, AKNA, LGALS8, ANXA4, HADHA, DUSP1, UBE2D3, EEF2, RPL5, RAP2C, EVI2B, COPZ1, KLHL24, BEX2, HSPH1, CBX4, ITGB1, RPS19BP1, BTG1, CTSW, PSMB7, TRIM33, IL16, RNPEPL1, IPPK, ARF5, HLA-DPA1, TRAF5, PSPC1, HPRT1, TNFRSF18, RFTN1, SLC16A3, BBLN, SDHA, COX6C, VIM, RPL18, RPL36A, RPS8, GNA13, DENND2D, BCL7C, PITPNC1, EIF3E, BCL11B, DYNLT2B, NUB1, SLC75A1, RPL28, BCL2, NDUFV2, PPP1R14B, GNB1, MAGOH, TNF, GIT2, SVIL, EIF3L, RBM8A, AP2S1, GPCPD1, TIMM17B, ZEB1, BCAP31, PGRMC2, AGPAT5, CSNK2B, SELENOT, CSTB, NDFIP1, RAB9A, COMT, ARHGEF6, ADH5, SPATS2L, HLA-DQB1, ABHD17A, COMMD4, UFC1, DZIP3, CTSH, RPL32, SRRM2, GET3, EIF6, STAT4, ANXA11, GNB2, SOD1, GTF2I, PTPN6, ATOSA, SSR4, RPL35A, CHMP5, CYB561D2, GADD45G, CYB561, DDX3X, SLC7A5, DDRGK1, RBX1, GBP1, RPS19, CKLF, YARS1, CEBPB, FBXO32, MBD4, CARHSP1, UBL5, SERINC3, HSPD1, LCK, BSG, UBE2F, USP8, MRPS21, MRFAP1, SMIM15, MYADM, NFKBIZ, PRKCB, TOX4, TSC22D3, ARHGDIA, CTR9, KIAA0232, PNKD, TES, DPP4, ANXA1, PFKFB3, TPST2, RPS20, AP2M1, ITM2A, STARD7, TAMALIN, FYB1, NELFCD, ELL2, FKBP8, GNLY, E2F3, ITGAE, NIBAN1, ADA, DPP7, PLEKHA3, SH2D2A, SHMT2, ACAA2, RAB7A, IFI35, EMP3, MRPL54, ANXA2R, PPA1, KMT2E, HERPUD1, HDIP1, MIER1, PSMC5, ITSN2, SYTL2, CHD7, HSPA8, TIMP1, BLOC1S1, CSGALNACT2, AP3S1, CMTM7, MTMR6, MYH9, RPL13A, BAG1, KPNB1, RHBDD2, KLF9, MIF4GD, UBE2I, TMEM160, PRPF38B, VPS37B, CAPZB, PIM1, MOB2, SAMD9L, RWDD4, MAP1LC3A, RPS11, WARS1, HNRNPD, ABCD4, SEPTIN2, SELPLG, RPN2, CCND3, PNRC1, FHIT, GLRX3, HGSNAT, LAT, INTS6, BANF1, GOLPH3, PLPP5, ZNF207, STAU1, MAPRE1, RHOB, MT-CO1, NRDC, RBMS1, SURF4, MAP7D1, INPP4B, TNFSF9, ATP5F1D, NACA, UGP2, MRPL47, EIF2S3, EMB, LYAR, HSPA1A, RBBP4, YIPF3, ZFAND6, ATP8B2, CARD16, SAT1, LRP10, RPS26, NDUFB3, NCOA3, CISD3, SLC38A2, PTPRJ, NDUFS7, RPL37A, RPS16, KANSL1, ITM2C, AHNAK, ZFP36L1, BUD31, GRIPAP1, DDX46, SRPK2, SPPL2A, C6orf62, FOSL2, MX1, KLF6, WDR45, DGKA, ZYX, ITGA6, RPS23, RPL23A, GFUS, C1QBP, NELL2, UAP1, RFXANK, GADD45A, TTN, IER3, PLEKHA1, NSD3, GBP2, THOC7, DRAP1, LMNA, MOB4, PRELID1, DDX27, TLN1, ABCG1, FAM53B, FMNL1, TUBA1C, SGTB, FAM120A, DNAJB6, CALM1, IKZF1, SF3B6, PRPF40A, RAB29, PHACTR2, SH3BP5, LDLRAD4, PAK2, NDUFB11, AQP3, IKBKE, ATF6B, NIPBL, CD5, NPDC1, PASK, MAP2K2, TBX21, PTPRC, ICAM2, PRELID3B, RNF138, TUFM, IPCEF1, SSR3, SRSF11, NUDT5, FKBP3, SBDS, CITED2, MBD2, ROCK1, FRG1, ATP5F1E, PSMB1, STMP1, CTLA4, ADRM1, RPS27L, SMARCE1, AHR, IL4I1, COPS9, SETD1B, STK4, IKZF3, RPS4Y1, UBE2V2, TRAF3IP3, GCH1, SERPINB1, CMIP, PTPN13, BCOR, RHOH, CLIC3, SPOCK2, CTNNB1, RPL6, TNFRSF13C, RPL4, FTH1, OGT, HLA-DRA, NSA2, TESPA1, OTUB1, PGK1, CLN8, RPL10A, ATG12, EIF3G, AUP1, RRP36, AFF3, BIN2, KRAS, IFITM2, S1PR4, RPL36, YY1, CREM, HIPK2, SDHD, TGFBR3, COX8A, MRPL41, ARHGEF1, DGKZ, NUCB2, CLDND1, SYTL1, ARLN, GCC2, SERBP1, CD99, CIAO2B, S100A10, RAB11FIP1, FOXO1, RBIS, STOML2, LRBA, RO60, BZW1, ETFA, NCOR2, TUBA1B, SFT2D1, STUB1, GGA2, KDM5B, BID, RIC8A, DGCR6L, PSMG2, HINT1, SNU13, TMEM167A, PPP1CA, CEP78, SESTD1, WSB1, SAMSN1, H1-10, BCL2L11, RSU1, DDI2, PLAC8, NDUFS6, LAMTOR4, GLCCI1, GPRIN3, GPR137B, NRBP1, RPS14, HNRNPA2B1, PLCG2, ZNF506, SESN3, ZFP36L2, LSM6, BAZ2A, LAMTOR1, SNX9, SKP1, MVP, EP300, VPS28, CASK, PPTC7, GPI, DBF4, NABP1, HAUS3, CYBA, CPNE3, MRPL51, MCOLN2, RPS25, PDIA3, CD2, HLA-DRB5, SYNE2, RPS18, SP100, IFI6, TTC39C, P2RY8, NOP53, SNX6, CD52, CD47, CNOT2, TBCC, TMEM256, YPEL3, ARL6IP4, TACC3, JOSD1, RBCK1, GIMAP1, GRK2, MAL, SLX9, CMTM3, EIF4G2, NDUFA12, CDKN2D, APBB1IP, CD3G, GSE1, MYBL1, PHF20L1, PARP8, LARP7, ALDH3A2, CAPZA2, SLC35D2, ESYT1, MAEA, XAF1, MAT2B, RPS12, RPL41, DYNC1H1, RAB11B, RPL26, PHLDA1, STMN1, SERPINB9, TSG101, MAZ, TXK, HNRNPUL1, RPS28, BICDL1, GOLGA4, SHISA5, MT-ND6, PMVK, SMDT1, BOD1L1, JUNB, FOSB, TCEA1, MAFG, NOSIP, TIPARP, TNFRSF9, NAB1, UBB, GNAI2, CD6, NUDT16, MIDN, MVD, PAXX, RTF1, RNF125, BST2, CDC25B, SMAD3, SLC38A1, EEF1D, CUL3, PMEPA1, ANXA2, GYPC, EIF3J, DNAJA2, ATG3, IRF9, ERH, GLRX5, YIPF5, RER1, CCNL1, CTDNEP1, SYNE1, ANAPC5, PPP1CC, JPT1, PER1, LMNB1, ATP5MG, IDH2, LEPROTL1, ARPP19, EZR, PPP1R2, WDR26, XPC, EIF3I, ALKBH7, RPL34, SGMS1, NFATC1, GEM, NONO, TRIM38, SYNGR2, SLC2A3, P2RY10, PGM2L1, RNF167, CCSER2, PSMD4, UBE2B, RSL1D1, SPTY2D1, GADD45B, TANK, NDUFA13, CLK1, CCT5, IER5, RABAC1, TSHZ2, TGOLN2, TPI1, FTL, DOK2, MYO9B, STIM1, RPL12, CCDC167, RPA1, ZFYVE28, CPEB2, RPL37, CDC42, TAP1, UBXN1, MRPS15, MANF, GBP4, ZDHHC7, EHD1, UQCC2, CORO7, CFLAR, HACD4, ELOB, GZMH, SEM1, TRAPPC1, RPS10, SH3YL1, LYPLA1, TMED4, GLUL, EIF1AY, BAX, UBXN4, KLF13, RPS24, PLAAT4, WIPF2, GTF3A, MYL6B, MAGEH1, USF2, TUBB, PMAIP1, SLAMF6, ARF6, TMEM43, ZC3H18, PSMC1, CALM2, LRIG1, BIN1, RNF181, PPDPF, RANBP2, PDCD2, LTB, NEU1, MECP2, CSK, PPP1R7, ICAM3, ITK, PJA2, ANKRD39, MFHAS1, ADTRP, STAG2, MXI1, DDX6, SEPTIN11, TMEM120B, SELENOH, CD164, TMEM165, RBBP7, RPS13, FOS, MT-ND4L, HLA-F, ATP1B3, SMAP1, PARK7, RPS15, POLR2G, MARK3, CENPC, PTPRA, ANXA5, MRPL34, VRK3, KLRB1, SDHC, SH2D1A, NANS, CMC1, HP1BP3, PSME4, WSB2, ATP6V0D1, HNRNPR, CBX3, ZNF267, COMMD6, ARHGAP25, PKN1, CASP8, NAA38, FBXW7, PLEKHF1, CACYBP, HLA-DMB, DIP2A, SLAMF1, XBP1, TPT1, DNAJB1, ETF1, TNRC6B, MAP1LC3B, CAMK4, MYDGF, KIF5C, CCR7, RPS5, PSMC4, LAX1, NCALD, NDUFB8, ERI1, HBS1L, USP47, TCIRG1, EOMES, PTP4A1, ZMYM2, EPHX2, ZNF655, SDF2L1, COX14, RPL22, PSMA2, ANKRD13D, REEP3, GNG2, CYCS, PLEK, ZNF331, CXCR4, EPSTI1, METRNL, SEMA4A, BRK1, RAPGEF6, ITGA4, ARRDC3, RBL2, WDFY2, NAA10, TMIGD2, OXSR1, CNN2, LAMTOR5, COMMD3, C12orf75, SF3A1, MOB1A, IKZF2, SNX5, SQSTM1, DESI2, BHLHE40, LPXN, NCF4, NDUFA9, ATP5MJ, RASGRP1, MLEC, CTSD, HDAC4, HNRNPH3, PDK1, TMEM243, GRB2, TKT, UPP1, CSNK1D, SMAP2, CD74, LRPAP1, ARL4A, PILRB, STAT1, SAMHD1, LMAN2, ATP5MC2, HIF1A, USP11, HEBP2, RPS6, PSMB3, TMBIM4, ETHE1, AK5, NBDY, RASSF5, LAYN, DCTN3, MSL3, RGS10, TMED10, GZMM, PSMB8, KCTD20, MAPK1, CISD2, MIS18BP1, IFNGR1, SLC35E1, SIPA1, HLA-DRB1, UBE2H, TPGS1, CAPG, SCML1, SGK1, OGA, DNPH1, EIF4EBP1, GCHFR, CAST, ADGRE5, ID3, HELZ, SLC25A5, SRRT, IL4R, PDCD10, ACTR2, HNRNPH1, CAPN2, ARPC5, NMRK1, DECR1, RPS6KA3, SOD2, MAP2K3, PBXIP1, CCDC69, GNG5, AIP, HPGD, OTUD1, CTSB, PSMD8, RPS7, RPL9, TAX1BP1, CHST12, MAF, AATF, ITGB7, DDIT4, RAB2A, CRELD2, CRIP1, PSMB4, HNRNPA1, EAPP, MT-ATP6, PIK3CG, TMF1, SERTAD1, IK, HMGB2, IL7R, UBE2L6, BCLAF1, MYL12B, PSMF1, WDR74, CMTM8, TMEM245, TRABD, PET100, IDH3B, ITPKB, RHOA, OST4, SURF2, SPN, RPL31, CD69, SCAF11, JMJD6, NKG7, PSMD7, NFIL3, PLEKHO1, AKAP5, FAM133B, MIDEAS, RPL7, MRPL14, MT1F, CST7, MT-CO3, PAFAH1B1, CTPS1, TPP1, PARP1, DOCK2, UGCG, CHD4, HDGF, NDUFA1, TUT4, MT-ND2, SSH2, RPL17, CDK2AP2, LGALS9, GUK1, SS18, CASP1, GMCL1, PPP2R5A, STING1, CNOT6L, RALBP1, APOL3, HNRNPU, CDKN1A, RELB, FBL, ANP32A, LSM2, SMARCA5, TMOD3, TAPBP, SPATA13, GTF2H5, RNF19A, RPS2, MT-CYB, SRP54, POLR3GL, TALDO1, OSTF1, TXNDC17, TENT5C, ZNF704, IFI27L2, CALCOCO2, TASL, ACTN1, SAMD9, TIMD4, VDAC1, CAP1, FRMD4B, DNAJC8, SMARCC1, OSTC, PTPN7, IDI1, MTHFD1L, SARAF, OXNAD1, TAGLN2, CERS6, CNPY3, INPP5D, PAG1, CHCHD2, RETREG1, CD53, GFOD1, SKA2, IFI16, REL, TNRC6C, BUB3, BIRC3, BATF, ROMO1, CYSLTR1, TPM4, UQCRH, ARPC2, SRP9, GTF3C1, MDM4, SF3B2, CHD3, SETD2, PDE4D, MAP3K4, MAPKAPK2, KDSR, TMX4, PPP3CA, PPP2R5C, XRCC6, ISG20, ANTXR2, ITGAL, OASL, H2AZ2, CXCR6, CEBPD, TECR, RPL13, COX5B, PCBP2, RNF166, ITGB2, HNRNPC, DDHD1, KLHDC4, NT5C, RPLP2, DUSP10, COPB1, GNA12, RTF2, SUSD6, PSME1, RCSD1, ARID5B, PTTG1, CCNH, CFAP20, CCDC66, LAMTOR2, IER5L, PBX4, NDUFC2, CAPN1, SYNJ2, FANK1, VPS13C, TGFB1, CAPNS1, SUMO2, B4GALT5, ARHGAP26, CCDC107, H3-3B, GHITM, RPS4X, SCAMP2, HCLS1, STK17A, C1orf162, ARL4C, RECQL, HSD17B10, SKIL, LPGAT1, CCL4, DDX17, DENND1C, IFNG, H2AJ, FBXO34, SELL, TBK1, PSMA1, ZBTB20, INSIG1, APEX1, RB1CC1, CYC1, IFRD1, FNBP1, DTHD1, ATM, UFD1, SFI1, MARCKSL1, SSBP4, PDZD11, GZMB, COXFA4, IRAK1, SUN2, MSN, TWF2, EPB41, PDAP1, HERC5, RGS16, SEC11C, CD55, LASP1, CTCF, GPR18, CDKN2A, PPP1R16B, VASP, TRAPPC3, CHST11, RPLP0, TMEM179B, TUBB2A, ANP32E, ARHGAP5, SYF2, AURKAIP1, CCT3, ERN1, EPS15, ABLIM1, ZDHHC3, SFPQ, MAP3K2, ESD, EVA1B, RNF126, HLA-B, TMEM183A, SPAG7, EML4, ELOVL5, SIPA1L1, WIPI2, CNTRL, LRRFIP1, TAOK3, FOXN3, FHIP2A, B2M, LDHB, PRKACB, TRANK1, OGDH, NAPG, LEF1, H2AZ1, VMP1, OPTN, DBNL, ATP5ME, GSTP1, CKAP2, CRYBG1, BIRC2, RNASET2, TNFAIP3, CDC42EP3, EEF1B2, CORO1A, IRAG2, PPP6R1, ADD1, NDUFB2, CASP4, CCR6, PIH1D1, CHCHD5, RPS9, RNF149, SCP2, TLE3, BCL3, HMGA1, IRS2, MYC, CTSA, TAF10, SIRPG, EIF4B, MBNL1, ARPC4, ENO1, URM1, CD2BP2, SEC11A, MAML2, CEMIP2, ATP5MC1, C1orf122, IDS, GPR65, SPTAN1, GSTK1, FGFBP2, VCP, CIB1, CRTAM, LYPD3, VAV3, FLNB, ATP6V0B, CD79B, DNTTIP2, DAZAP2, SUSD3, TIGIT, SLC10A3, NCOA2, JUN, LIMS1, ZBTB7A, ICOS, MAPK1IP1L, ADAM19, HAPSTR1, CXCR3, PTGER2, CCM2, TLK1, GAPDH, GSTO1, ECH1, POMP, MAP2K7, RAB37, RAPGEF1, IRF4, LUC7L3, ARF1, RAB5C, PIP4K2A, ZEB2, CLIP1, TYMP, PHPT1, LBR, R3HDM4, PGAM1, FLT3LG, RNF7, GDE1, KPNA2, APOBEC3C, DAD1, ZNHIT1, UTS2, WASHC3, CUTA, B3GNT2, CARS1, YPEL5, BEX3, C12orf57, H3-3A, H1-3, TXNDC11, GLG1, HECTD1, ABRACL, CD48, SELENOW, NAPA, TTC1, GLS, PRDX1, PDLIM2, PSMB10, RAP2B, DYNLRB1, TMEM156, CD8A, TXNL4A, FKBP1A, MRPS12, HBP1, MRPL10, ABTB1, CPNE1, UBE2D2, MATK, RPS3A, CHLSN, SLBP, LAIR2, SNRPC, RPL36AL, ADAT2, CD84, G3BP2, ATP5MF, B4GALT1, PSMB6, WIPF1, FCER1G, IQGAP1, MYO5A, SRI, SVIP, USP3, PDE3B, ANKRD11, NINJ1, BAK1, MYO1F, MPC2, S100A6, LSM1, STX11, AUTS2, HSPE1, CPSF6, GALM, RAD21, HLA-DPB1, ARRB2, MTDH, TAB2, RAB8B, NDUFB5, EEIG2, CPNE2, ODC1, TRMT112, NOCT, ATP6V1D, CXCR5, CD27, MPHOSPH8, NAF1, DEK, CHI3L2, PPP1CB, PRRC2C, TMSB10, UBC, TMEM59, TRIM8, POLR1D, TSLIG3C, PIM2, KDM7A, EGR1, PRR13, TAP2, CCDC32, SEMA4D, CALR, UBE2M, NASP, RPS15A, LAP3, PCNX4, UHMK1, RPL19, PPHLN1, CTSC, ARPC1B, MGAT4A, DDOST, CBLB, TMEM123, NARF, ARPC3, CLEC2B, CCDC50, CHMP4A, VPS26B, PSENEN, EVL, HCST, ATP5MC3, ARHGAP9, TOX, CLINT1, TUBA1A, JUND, N4BP1, POLR2F, NUP98, TRAF1, EIF3A, CLTB, SNX17, PITPNM1, OTULIN, OSER1, ZBTB1, CYTH1, TMEM258, HAPLN3, TNFRSF14, SRSF7, PRDX6, TM9SF3, SP140, PPP1R15B, IL2RB, ARMH1, PERP, GPR155, LAPTM5, NSMCE1, RESF1, PPP4R2, GSDMD, ABCF1, PIM3, RPL3, IL21R, TTC3, RASAL3, YBX3, UBE2L3, CDC34, FLNA, POLR2L, SLU7, ATRX, TP53INP2, SUPT16H, PSMB9, SMC4, DCTN2, KRT10, NUMA1, RPL35, UPF3A, POLR2A, TCF7, SNRPG, CERK, RACK1, PHIP, GPR183, HIGD2A, DPP8, RBM39, ABI1, LY6E, NFATC3, ATP2A3, TRAM1, KDM2B, UBA6, IRF2BPL, SEPTIN6, SIRT2, CD58, ATP5F1A, SP110, S100A11, ARID3A, SELENOS, FDPS, ATP2B1, CTSS, ETFB, ARHGAP30, IFITM1, NAA50, SMAD7, NR4A2, BTG2, DNAJA1, PDCD4, LCP1, CLTC, GPR171, ORAI1, SPON2, MACF1, N4BP2L2, UBALD2, BRD2, IBTK, PNN, PICALM, MIA2, RSBN1, OAS2, MAP3K8, LRRFIP2, ISCA1, PRDM2, TUBA4A, CHMP1B, RASGEF1B, RCAN3, TMA7, PFDN4, TMCO1, SRSF3, PARP15, NDUFA2, SMS, PNP, SDCBP, SOX4, CDC123, PECAM1, PTPN22, TRPC4AP, TGFBR2, FKBP5, ERP44, SRSF9, SLC6A6, GIMAP7, GNAS, UBE2S, RPS17, SERF2, MT1E, DNAJB9, COPE, MT2A, USP46, ZMAT2, SPCS2, TRABD2A, TXNDC9, TNFRSF1B, SH3BGRL3, CD28, ISG15, MCTS1, TMBIM1, MGAT1, NR3C1, MAP3K5, PRDM1, SEPTIN1, CYRIB, ATOX1, PPP1R18, PREX1, RTKN2, EWSR1, RHOG, MDH2, GID8, RPS27A, ZNF276, ATXN1, NDRG1, RPS27, PPIB, KCNAB2, PCSK7, PPP4C, IKZF4, SLFN5, BRD7, ILK, NAMPT, PPP2CA, CD83, TSPO, OAS1, ETS1, JMJD1C, ETNK1, SHKBP1, SELENOK, FAM107B, REEP5, BCL9L, ARL6IP1, DUSP5

Column: 41467_2023_43181_MOESM4_ESM.xlsx-All_pbmc_markers-gene
Caption: along with 2 healthy adult endemic controls (EC, ages 20 and 27 years) (Fig. **1**)  Supplementary Dataset 1
Genes (496): CDK6, DDAH2, LGALS1, SCT, FCN1, NCR3, SESN3, SYNE2, GYG1, NFKBID, GLCCI1, YWHAH, SEC61B, CDKN1A, IER5L, PPA1, C5AR1, IRF4, NUSAP1, OAZ1, SDF2L1, NAMPT, PTGS2, NPR3, ANKRD28, C1QTNF4, TSC22D1, UBE2J1, AUTS2, G0S2, AHNAK, FBXW7, KLRF1, CXCL2, EEF1A1, CD27, FTH1, TYMP, MKI67, RASGEF1B, LILRA4, GSTO1, BANK1, IL1B, ENO1, GADD45A, PRF1, HM13, SAMHD1, TPM4, MXRA7, DYNLL1, NOSIP, DUSP1, CTSW, BCL2, BID, IER3, PRDX1, APP, TSHZ2, GRN, NFKBIZ, PSMB8, TUBA1C, NEIL1, EGR1, PAX5, FCGRT, ITM2A, AFF3, RGS2, PTGDS, PRDX4, RPN2, FKBP1A, KLF4, GPRIN3, NKG7, PRDM2, LILRB2, PGM2L1, GZMK, NR4A3, KLRG1, MT-CO2, CD8B, VIM, CALM3, CEBPB, SMIM24, RETN, RPLP0, SOX4, DDIT4, MS4A1, SEC11C, ID1, H2AC6, PHLDA1, S100A10, SELENOS, C1orf21, PPIF, TCF4, TUBA4A, CORO1B, IL6, PFN1, UGCG, SYNGR1, NPC2, HLA-DRB1, JCHAIN, ZEB2, GNAQ, SMOX, EFHD2, CORO1A, PMEPA1, SERPINF1, IRF7, SMPD3, SSR3, SOD2, GALM, OSTC, JUNB, SPAG9, GK5, MEF2C, ATP2B1, MRPL51, PRKAR2B, PPP1CA, SCML1, SPINK2, CCDC50, NELL2, TRAF4, MIDEAS, IFIT2, GGA2, SPN, PERP, C1orf162, TALDO1, TNFRSF13C, IDH2, IL32, ZFP36L1, PRSS23, S100B, CCL4L2, ANXA2, FCER1A, VEGFA, RGCC, PARP14, MYL9, TUBA1B, PPIB, MYL6, TXN, SLC7A5, MAP3K7CL, EZR, TPM2, MT-CO1, FOS, GZMH, AVP, CCL3, CXXC5, CEBPD, PMAIP1, CD38, APOBEC3G, SYNE1, SERPINA1, ABCC3, MZB1, FGFBP2, DUT, LMAN1, DNMT1, TK1, ADGRG1, INSIG1, RUNX3, MT-CO3, IER2, LEF1, METRNL, HOPX, CTSS, RGS1, POU2F2, VCAN, CD83, XAF1, ABI3, BATF, PDIA4, RALGPS2, F13A1, CLPTM1L, DAB2, MPIG6B, GPR65, TSPAN33, H2AZ1, HSPA5, GADD45B, MAL, GP9, DSTN, RPS12, PTCRA, ITGA2B, CD86, SMC4, TCL1A, AIF1, CENPM, PARP1, GPR183, COXFA4L3, CD68, RORA, RNF19A, LTB, LCP1, CFD, COX8A, PHLDA2, GAPDH, HLA-DRA, ANP32E, GNG11, CD79A, CCL4, CALR, TSPYL2, PSMA5, PLP2, ACTG1, AQP3, PLEK, PF4, VMP1, CPVL, EIF3A, H4C3, MAN1A1, ZFP36, TIMP1, EMP1, EREG, HLA-DPB1, RAB11FIP1, CD36, PRSS57, SEC61G, NRIP1, LYPD3, PCNA, IGLL5, TUBB, HSP90B1, MYBL1, CST7, CD34, IFITM3, KLF10, ARMH1, NCOR2, MYDGF, SMIM3, CTSB, PCLAF, ZBP1, SLC25A5, CD63, IFNG, IRF8, PSAP, BEX3, ITM2C, ACTB, HSPH1, SPTBN1, CXCL3, HLA-DMB, SLA, LYL1, CCL3L1, HLA-DRB5, IL7R, CYBA, LAPTM4B, MARCKS, LGALS2, FOSB, SERPINB1, YBX3, ORAI2, GZMB, CLU, TNFRSF17, ZC3H12D, SWAP70, PASK, LST1, HLA-DQA1, LYZ, NR4A2, KIF20B, SPCS3, MTURN, CYB561A3, SPCS2, CD79B, PTPN7, STMN1, ARID5B, CTTN, RHOC, PDLIM1, MCUR1, HMGB2, ALOX5AP, TKT, ITGA4, SAT1, DERL3, ICOS, ARPC2, C12orf75, TOP2A, ISG20, KLRB1, CD8A, PPP1R14B, DUSP2, PHACTR2, EGFL7, IL1RN, TNFRSF4, LGALS3, PDIA6, CACYBP, MIS18BP1, CD4, CAVIN2, TMEM40, CST3, MATK, S1PR5, TNFAIP3, CENPF, COTL1, NRGN, FHL1, PCNX4, RRBP1, MANF, LYN, NR4A1, LYAR, SGK1, SELL, FTL, STX11, COX5A, PSME2, PGAM1, HLA-DMA, GNLY, PLD4, PIM2, IL2RB, CSF2RB, ANXA5, KLRD1, RNF130, MAGEH1, NCOA4, PLCG2, BASP1, GIMAP7, MT-ATP6, SPON2, SUB1, CCR7, HLA-DQB1, SPCS1, CLIC1, RPS2, MARCKSL1, PPBP, RPLP1, PLEKHO1, TBC1D4, MCM3, MTDH, ARPC1B, S100A9, ITGB5, GIMAP4, B3GNT7, FCGR3A, ACRBP, P4HB, XBP1, JUN, CCL5, MKNK2, CYBB, BCL11A, GZMA, ARPC5, GNA15, TET2, TYMS, CLEC10A, PLAUR, MS4A6A, CFL1, PHACTR1, DUSP6, AKAP19, HMGB1, MAFB, S100A11, NLRP3, TAMALIN, LIMS1, TUBB1, SNX9, SPI1, CLEC7A, LDLRAD4, CCL20, CTSZ, SPIB, NABP1, FLNA, HMGN2, ID2, GSTP1, FCER1G, RAB32, BHLHE40, RPS18, MS4A7, TNF, SSR4, S100A8, DSE, PEBP1, MPP1, CLIC3, LAIR2, CHST12, PPIA, RGS18, TTN, GOLGB1, GBP5, CAT, BCL2A1, IL3RA, SLC40A1, CD74, FKBP11, FAM43A, HMGA1, ENC1, NUCB2, PSMB9, RRAD, LMNA, CD84, WARS1, TYROBP, MYOM2, SRRT, CXCL8, GTF3C1, CMC1, DEK, SYNGR2, HLA-DPA1, SOCS3, HERPUD1

Column: 41467_2023_43181_MOESM7_ESM.xlsx-Combined_DEGs_NK_cells_Day0v28a-gene
Caption: within NK cell subsets. See also Supplementary Fig. 6-10, Supplementary Table 3, Supplementary Data 3-**4**  Supplementary Dataset 4
Genes (785): GZMB, NDUFA13, ZBTB1, FHIP2A, FCGR3A, NAMPT, JMJD1C, BCAP31, ZNF451, RASSF1, CD247, PRF1, H1-2, PLP2, SELPLG, MORF4L2, NUP98, CLTC, PRDM1, TBL1XR1, PDXK, PARD6G, KRAS, BTG1, RPL17, EPSTI1, RPLP0, XRN2, TLE5, NFATC3, FGFBP2, MT-ND1, IL27RA, NASP, NCS1, ZNF652, LAMP1, EWSR1, BTG2, PTGER4, TTC38, BRD1, SRSF7, ARHGAP45, TRAF3, HNRNPF, FSD1, ARAP2, RBM26, SEPTIN7, GLS, WTAP, TANK, FNTA, TRAPPC4, ARF4, XRN1, RPL21, RPS15, RIPOR2, AFF4, SRP9, SNAP47, HPRT1, RO60, DUSP2, CCDC57, C1QBP, MYL12B, IDI1, PPP6R2, PPP1R14B, BTN3A2, HMOX1, NDUFAF8, DGKD, ATP2B1, TAOK1, ARFGAP3, COX7C, HMGN3, STUB1, SSR1, PNRC1, CNOT2, NISCH, ATM, SIRAL2, MIEN1, ISG20, IER5L, RPL37, ITGB1BP1, B3GNT7, ERMN, STAU1, BNIP3L, PIM3, DDX46, NKTR, ADI1, RNF10, IRF1, TUBA4A, CSNK1G3, TPM3, IST1, RPL31, RNASEH2C, SNRPD1, MYH9, IL12RB1, HSPA13, SLC66A2, EIF1, GNG2, AREG, TNRC6A, GBP4, METRNL, RPL39, CD81, CCDC50, ZNF267, CX3CR1, GET3, LRRC8C, CD8A, PDE4B, PER2, TMCO1, USP34, TNFRSF18, C1orf21, BATF, NR2C1, YTHDF1, CUL3, NSA2, S100A6, RCN2, EHD1, P2RX5, BRK1, MYADM, SLAMF7, PHB2, COX5A, APOBEC3C, FLNA, NINJ1, CDKN1B, RHOC, WDR1, ORMDL1, PRRC2C, HDAC10, PDIA3, AP1G1, PPP3CC, MYL6B, GBP1, PLAAT4, CSNK1D, BIN2, LAPTM4A, RTF1, MRPL12, CREBBP, KRT10, HLA-DQB1, PIM1, SNRPA1, ARPC5, ILF3, ZNF148, STK10, STOM, MDM2, VPS37B, APMAP, MRPL41, TIPARP, HOPX, MED23, AKAP13, B2M, MTHFD2, RANBP2, COQ10B, NFKBIA, NFKB1, FTL, SUPV3L1, HNRNPL, YWHAH, MGAT4A, MGST3, ZNF331, LILRB1, VAMP8, MAGED2, TERF1, RHOH, LRP10, ERGIC1, PRELID1, GNL3, SPTLC1, ICAM1, NUS1, LCK, PLEKHF1, ZFP91, MTCH1, ZNHIT1, PSMD14, COL6A2, RBL2, SYNJ2, PKN2, BANF1, SELENOH, SFT2D1, ASPSCR1, HSPA5, DOCK2, SERBP1, ZBED4, PTMA, NCR3, LRRFIP1, BRD9, ZNF326, JUND, CTDP1, ACP5, GZMM, SERTAD1, MARK3, YPEL5, DOK2, TMEM263, NUP153, ZPR1, MAP2K3, XCL1, FOXO1, RNF213, USP9Y, ITGB7, TUBA1C, MVP, HSH2D, RWDD1, ATP5PB, EIF2S2, PPP1R16B, DENND4A, RAB8A, ATP6AP2, PQBP1, C1orf56, IL18RAP, LEP, C16orf54, CYTIP, TMEM134, NHERF1, SELENOK, TXNIP, SH2D1B, CASP3, CCL5, JAK3, IDH3B, LAPTM5, MYL12A, TMBIM4, SRSF2, CD226, EPB41, CCT8, GRAMD1B, SLC1A4, STX11, INO80D, STK4, POLR2K, RPS17, RIT1, PRPF6, CIRBP, RRBP1, CCND2, ALKBH7, DUSP10, HDAC1, ATG3, SRSF9, CD6, S100A4, H3-3B, MT-ND2, NCOR1, ABLIM1, CHLSN, METTL23, TIGIT, VIM, CCNDBP1, LAG3, CIRSR, GOLGA8B, ATF4, MT-ND3, SNAP29, SMS, KDM6B, CAPRIN1, ATP6V0B, PELI1, GALNT2, SLC5A3, HIVEP1, XPO1, GZMK, CREM, RPS10, IRF7, LGALS9, CSGALNACT2, RAD23B, TSPYL1, F2R, TUBA1B, PDE3B, PKM, PET100, ERP44, SEC11C, MT-ATP8, RPL38, HLA-C, TAF1D, RSBN1L, CHMP4B, MT-ND4, MPHOSPH8, GPRIN3, YPEL3, KIR3DL1, STK17A, MRPL9, CBLB, RPS21, PLIN2, MGAT1, PSMA2, ATP6V1H, TOX, TFG, CRYBG1, EMD, RPL36A, SDHD, C12orf75, MYBL1, DGUOK, COTL1, CFLAR, CALM1, SLC3A2, SELENOW, SHFL, PTK2B, CCNG1, XPO6, DDI2, H3-3A, RNF220, ZNF644, BIRC2, LSM6, ZFP36L2, CTSW, RSRP1, POLE4, UQCRFS1, KMT2A, ITGAX, INTS6, SRSF3, TNIP2, GDE1, CDV3, RABGGTB, DAZAP1, CEMIP2, KDM5A, SNRPD3, SKP1, ALG13, COPS2, SMG1, UTS2, ANKRD28, ERBIN, SETD2, USP36, CDC42SE1, MBP, PRNP, POLR2G, RBM8A, SKAP1, MBNL1, DDX5, RPL3, CD44, ERAP2, ERG28, NR4A2, DUSP1, CALM2, SH3BGRL, TAP2, CPD, REXO1, HSPD1, M6PR, JUNB, NUDT16L1, CD5, RBIS, SLC75A1, ARFGEF1, MAP2K2, BCAS2, ARL4A, SRSF10, SSBP1, FXR1, SPN, SLC2A3, GNPTAB, BACH1, IFITM3, ARPC5L, CHMP1B, FAM107B, CLIC3, ETS1, PSMA5, CHPT1, PTP4A1, RABEP2, SECISBP2L, LAYN, ELOVL5, ZC3H13, H2AZ2, MIDN, IRF4, RPL37A, LGALS1, SH3TC1, SAMD3, CARM1, LDHA, FKBP11, HCLS1, SUPT6H, NCBP2, TENT4B, VPS4B, VAMP2, EIF2S3, MXD4, N4BP2L2, CTBP2, PTPN2, SLFN5, IK, JMJD6, PBDC1, MT-ND4L, DTX3L, ATP5MG, LASP1, MRPL47, BACH2, UHRF2, VDAC3, SF1, CEBPD, SEL1L, NSMF, EIF4EBP2, SELL, RORA, IFNGR1, SUN2, SMAP2, NICOL1, LBH, TNFRSF4, TSTD1, RAB29, ZCCHC2, RIOK3, H2AJ, NIBAN1, PDCD4, IRAK4, SIVA1, CD55, LCP1, AHR, BICDL1, STARD3NL, TRIM44, TBC1D10C, PFKFB3, MAZ, SSH2, RPLP1, KLF6, IFI6, CNOT6L, SREK1IP1, TMSB10, ZCCHC8, CD74, PSENEN, RPS15A, HIF1A, CRIP1, PURA, SYNE2, IRAG2, SIRPG, SDHC, AP2M1, COX11, TRAT1, MT2A, AMD1, ARPC1B, WDR45B, SDCBP, CTR9, TOGARAM2, TNIP1, EIF4A1, SMARCE1, ATP6V1G1, H2AZ1, ROMO1, NXT1, VPS26A, MIER1, EML4, CFAP97, EIF5B, PPP1R12A, GSPT1, PRKAR1A, IL4R, ABI3, RASSF5, RPS14, MX2, KDM2B, MAF1, TAF15, DDX17, NIPBL, PNISR, CRIPT, ANTKMT, STAT1, PTPRJ, ANXA1, RFXANK, KLRF1, EID1, ZFP36L1, CBX4, TNFRSF9, GABARAPL2, ERLEC1, EEF1B2, OTULIN, GPX4, FAM32A, GMFB, EZR, CHRAC1, PGAM1, UBE2L3, HNRNPH3, PRDX6, ABT1, SH2D2A, ARHGEF12, FAM162A, CSK, LPIN1, GBP5, RPS3, RBM38, IFI27L2, BPTF, KLHL24, CCL4L2, PCMTD1, IER2, DERL1, MAP3K8, HLA-DRB5, MXD1, PLEKHA1, GBP2, BBC3, TECR, ZNF684, CCNH, LYAR, TMEM238, TRAF1, HBS1L, RRP15, KCMF1, CCDC69, H4C3, SAP18, PRP4K, RELB, YWHAB, KCTD20, DDX21, UBE2Q1, WDR83OS, CIAO2A, HLA-E, IFI16, ARL8A, RPL41, ZC3H15, TRIP12, MACROH2A1, CNOT1, CYBA, IRF8, CPT1A, HAVCR2, FURIN, PPP1R18, SNX9, EIF3G, TOM1, FGR, IL7R, SEC62, S1PR4, MT-CO1, KMT2C, SREK1, HAGH, OAZ1, MYLIP, SYTL2, CHIC2, MYOM2, ZBTB44, ATRX, ATP5F1A, CEBPZ, PDE4D, RNF145, CHURC1, ARL6IP5, AOAH, GNLY, TBCB, CIAO2B, GAPDH, SLC7A5, TYMP, TSPAN17, CARS1, EPG5, STAG2, PSMC4, HIPK1, RPS29, ZBTB32, GALNT1, CD38, RILPL2, CD2, EVI2B, DDX39B, SIPA1L1, NSMCE3, CIB1, MRPL23, TMED4, PRMT1, SLC9A1, RBPJ, PRH1, SNRPB, MAPKAPK2, HMOX2, HNRNPA0, HINT2, GZMA, MED30, S100A11, BST2, ZNF655, ADGRE5, FKBP5, STXBP2, LUC7L3, BLMH, ATP5PF, RPL36, MATK, TRAPPC1, MACO1, MINDY2, IER5, LDHB, BHLHE40, IFRD1, VPS13C, NF1, MBD4, GPBP1, KLF2, ITK, CCDC6, EVL, ST8SIA4, WARS1, HPS1, OSTF1, ANAPC16, ACIN1, METAP2, PFN1, TSLIG1, UBALD2, NOL7, TUT7, TAMALIN, S1PR5, RAB8B, CSNK2A1, ZBTB43, RAPGEF1, ACTB, HADHB, OASL, AGO2, UBE2S, YARS1, RELT, UPP1, RPS26, SELENOF, PTRHD1, MRPL10, DYNC1LI1, TMEM165, PSMB10, ANXA5, SPAG9, CFL1, RNF19A, RPN2, PSMB9
